Paper: PMC6542828
Gene lists read by software from the paper's tables and supplementary files (Rummagene). Names were converted to human gene symbols, whatever the organism studied; row order is not kept.

Column: 41467_2019_10016_MOESM6_ESM.xlsx-Supplementary_Data_File_3-Supplementary_Data_File_3_DDG2P_dataset_DDD_vs_CRC_vs_GS
Caption: VEP-G2PDD the proportion of single nucleotide variants (SNVs) that survived filtering was 1 in **3**  Supplementary Data 3
Genes (1115): MCEE, COMP, CCNQ, USP9X, MRPS34, ZEB2, GNS, SLC4A1, TBX20, KAT6A, POMT1, CHRNA1, FZD5, CPAMD8, KARS1, BRPF1, ASXL2, CHAMP1, RNASEH2B, PACS1, MYCN, ACO2, MKS1, HSPD1, TCF20, NPHP3, SIX1, NPR2, SF3B4, DBT, DRC2, NKX2-1, MAN1B1, MMAA, FANCD2, P4HB, ELN, CLCNKB, SPRED1, COL25A1, FGFR2, AHDC1, VRK1, SCN1A, GATA6, COLEC11, ALMS1, KAT6B, AUTS2, SCARF2, DDOST, SIN3A, GMPPB, BRCA2, SOX10, BICD2, HSF4, NSUN2, ASAH1, FOXP1, TBL1XR1, STAT1, BMP4, PUF60, NAGA, CD96, ARID2, ITGA7, GORAB, ARSA, CCDC88C, TRPM1, RAB3GAP2, SEC24D, HNRNPH2, SLC13A5, SOX11, SIX3, ATIC, PEX14, CFAP410, KIF11, ERCC4, NRXN1, MECP2, HSD17B4, AP4E1, HADH, RASA1, PAX6, ABCD4, JAK3, AIPL1, ERCC6L2, FREM2, PRSS56, MYLK, GATA2, FAM161A, STAG1, KIDINS220, PRRT2, RRAS, LRIT3, FOXG1, IRF6, EDNRA, ARHGAP31, PKD1L1, CPLANE1, FRAS1, BBS2, FMN2, NOTCH2, NOG, TELO2, WDR45, ZNF750, XRCC4, TUBA8, ALG6, CEP57, IFITM5, PRMT7, CRYBB1, FAT4, ODAPH, KMT5B, EED, CCBE1, TINF2, GLB1, CCDC39, HOXD13, LARGE1, POLR3B, NANS, SLX4, SOX17, XYLT1, RNASEH2C, DVL3, FGF12, PHF21A, KIT, WDPCP, TECPR2, GAA, TGFBR2, YY1, KPTN, XYLT2, MECR, PYGL, COG7, SLC1A2, ABCC9, LAMA2, FOXC1, SLC4A11, ALDH18A1, TTC7A, CUL7, ACAN, COLEC10, TBX18, KIF22, PLA2G6, FYCO1, LRPPRC, SCN2A, JAG1, LIPT2, BRAT1, CSPP1, VPS33B, KCNJ6, CRYBA1, SMPD1, PRKAR1A, POMT2, MYH9, PURA, HMGCL, MLYCD, MECOM, ST3GAL3, MAP2K1, MGAT2, GFAP, PDE10A, SNRPE, SURF1, FTCD, MFSD8, ROGDI, KLHL7, RAI1, PTH1R, BRCA1, GNAS, SLC35A2, RYR1, CRB1, ALPL, MTO1, PRDM12, KIFBP, COL4A2, RFT1, CRX, COL9A3, GATAD2B, HDAC4, POMGNT2, UMPS, FAH, DEPDC5, DVL1, KDM6A, TUFM, SHH, DDX11, CEP135, PPM1D, ACAD9, WNT10B, ADGRG6, NDUFV1, TCOF1, SON, SKIC3, KCNJ10, KCNQ5, GNAI3, DNAAF5, ALG12, DENND5A, IFT140, TGFBR1, YAP1, PITX3, FANCG, HOXA13, GRIN2D, ORC1, MYO7A, TANGO2, MC2R, ZFYVE26, LTBP3, ZMYND11, SLC25A4, DOCK8, QRICH1, SCN4A, ZNF462, ALG2, POC1A, GNAI1, SLC24A4, AASS, GALE, ERCC2, NALCN, DOCK6, HOXB1, CHD8, POLR1C, JAM3, RTEL1, WNT7A, MSX2, GRM6, PMS2, TBX3, CBL, LRBA, STAMBP, CEP152, TUBB3, PAX2, RTN4IP1, CDH1, GLDC, NKX3-2, HACE1, KCNQ3, ATP6V1B2, SLC6A9, DHTKD1, KCNT1, GALT, SLC52A3, TRIP12, KCTD1, RTTN, NUBPL, FAM111A, ANTXR1, AIMP1, CDH3, CEP290, TSC1, HCCS, POLR1A, PEX10, TYR, IARS1, GLIS2, PTPN11, ALDH3A2, PNPT1, EEF1A2, ATAD3A, CTCF, BLTP1, DNAAF3, NGLY1, NTRK1, COL11A1, CPS1, KIF2A, MATN3, KIAA0586, NR2F1, NPHS1, GJA3, NBAS, PHOX2B, RAD21, GZF1, FGF9, ATP13A2, FANCL, SMARCA4, STX1B, IFIH1, NOTCH1, SH3PXD2B, EZH2, SCYL1, TACR3, CDT1, COL2A1, TBCK, BRAF, CASK, RBPJ, MPI, ST3GAL5, SDHA, IDUA, EXOSC3, ATP6V1B1, KMT2D, HDAC8, NAA10, ST14, UROC1, GLI3, SHOX, PKHD1, KMT2A, BBS9, CYP1B1, DIS3L2, HNF1B, DDX59, MRPS22, TTI2, GHR, AP4M1, RPS23, ERCC5, MMP21, TGIF1, INPP5E, UGT1A1, ASPM, HPGD, EP300, CCDC78, DAG1, GRIN2B, CPAP, CDK5RAP2, SHROOM3, MCCC1, BBS12, LRP2, MMADHC, SLC25A19, PMM2, WT1, AMER1, LAMC3, DOCK7, SECISBP2, CRPPA, SKIC2, MAFB, GFM1, MCCC2, DSTYK, RIN2, GJC2, ELAC2, RMND1, TERT, PIK3R1, SUCLG1, CKAP2L, BUB1B, SPEG, INPP5K, KCNC3, PIGL, GPC6, ADNP, MSL3, GABRB3, BCKDHB, POGZ, TGFB2, LRP5, EVC2, OTOGL, FOLR1, CEP104, DYNC1H1, POMGNT1, OFD1, TRPS1, MAP2K2, FLT4, PLOD1, MASP1, DNMT3A, GALNS, FOXF1, TFAP2B, TWIST2, PTF1A, ALDH1A3, MCPH1, RSPH3, ZC4H2, CDKL5, TEK, SOS1, RRM2B, ABCC6, SAMHD1, CHD7, PPP2R1A, COG4, TBCE, GLDN, HCN1, SIX5, CRYGD, SHANK1, KCNC1, PGAP3, HPD, NKX2-5, HADHA, HNF4A, CLMP, B9D1, RNASEH2A, SALL1, SIK1, NEK8, EXT2, PIK3R2, GMNN, PCNT, CRYAA, CCNO, TWIST1, KLF1, MYH6, PEX5, DNMT3B, FTL, COG1, MAN2B1, CNOT3, TMEM237, MEF2C, CTC1, DDR2, DNAAF19, TP63, GLUD1, CTNNB1, CC2D1A, PIGN, DSPP, HSD3B7, FOXC2, BPNT2, CFAP298, H1-4, EYA1, SCN3A, PCGF2, BCS1L, IFT80, HR, MAF, STXBP1, RECQL4, AFG2A, POLR3A, FLNB, RAX, CACNA1C, GPSM2, UQCRB, GATM, TOE1, SLC25A15, LEMD3, CACNA1D, GDF5, ALG13, MSX1, GNB1, ALDOB, ERF, SLC6A5, MEGF10, PIGO, POU1F1, TRIM37, EXT1, CHST3, COL11A2, SLC4A4, ALG8, KCNJ11, PC, NDUFS7, ARMC9, PIGV, FAM20A, LTBP2, PLPBP, FANCE, FUCA1, OTX2, ABCB11, FREM1, DDHD2, XPC, NDUFS1, MOGS, KANSL1, TBX4, WDR35, FGFR3, HSPG2, NPHP1, PGM1, GPR179, IHH, SNRPB, PCARE, FAM20C, SCN8A, COX10, RUNX2, ZIC2, RPS19, SMAD3, KLHL40, PITX1, MOCS1, FAR1, SACS, CSNK2A1, SNAP29, DHODH, NEXMIF, SOX2, FMR1, ENPP1, CTDP1, SMARCE1, CRELD1, TRAIP, ACTA2, HEXB, ANO5, CRYBB3, SLC2A10, HRAS, FGF10, COL18A1, CHSY1, KRAS, NR2F2, PEX6, TMPRSS6, RAD51C, PLK4, GLMN, SLC19A3, DCHS1, AARS1, ZSWIM6, TGFB3, DYNC2I2, PREPL, CERT1, COASY, DYM, ETHE1, NFIX, TUBGCP6, CTNS, MBOAT7, COL4A4, WDR26, DLL4, DARS1, NPC1, TBXAS1, SLC22A5, INPPL1, SPTAN1, HLCS, NAGLU, COA8, ABL1, OBSL1, CLPB, MESP2, ATP8B1, NIPBL, SALL4, CCDC40, FEZF1, SRCAP, KCNH1, MNX1, LAMB1, NKX6-2, LMX1B, NRXN2, SDCCAG8, CFC1, EPG5, WDR19, PYCR1, PTPN14, CHRNB2, ARCN1, NUP107, SCO2, SYNE1, MPDU1, TUBB, DLD, BBS1, MED13L, ANKRD11, LDB3, NDUFA10, MRE11, SETD5, KCNQ1, GRIN2A, ALX3, WWOX, TRAPPC9, B4GALT7, MTHFR, BCOR, TMEM126B, SHANK3, HIVEP2, FOXL2, KCNA2, ITCH, ERCC3, SPECC1L, KDM1A, PRUNE1, GJB2, CYC1, BIN1, RELN, PYROXD1, KRT74, GLI2, AFF4, AP4B1, UBTF, NDUFS8, SLC25A26, SLC39A8, HNRNPU, DDX3X, TSC2, ROBO3, ATM, LARP7, TRIM32, GJB3, HOXA1, FANCI, GBA1, CLP1, BFSP2, TBCD, HMGCS2, ODAD1, SLC6A1, COL10A1, RIT1, RAPSN, GPX4, CC2D2A, TPM2, KIF5C, TUBB2B, PTDSS1, BBS7, SLC25A20, DDHD1, CDON, NODAL, TRIP11, PAX3, BHLHA9, RAD51, AK2, PAX8, SMAD4, CYP2U1, PLCE1, PXDN, SLC5A7, SGSH, STAR, P3H1, PCYT1A, DCC, TCF12, KDM5B, TRPV3, TCTN1, BBS10, PAX9, BCL11A, EFTUD2, PHGDH, CEP63, LGI4, ZIC1, ECEL1, STIL, SLC17A5, KIF1A, SMARCB1, TREX1, IFT43, TBX1, SLC6A3, RET, GBA2, MAP3K1, TBX15, MITF, LRIG2, UVSSA, ASXL3, TMEM67, IGF1R, SOX3, PTCH1, RNF135, RERE, HESX1, TGFB1, DARS2, ACY1, CCND2, DMPK, PEPD, ZBTB18, CRYBA4, LBR, THOC6, SLC6A17, TBR1, PIGT, EVC, FOXP2, GUSB, ASS1, SMOC2, SATB2, PIEZO2, THRA, ALG11, FOXN1, NF1, NECTIN4, DYRK1A, GDF6, PIEZO1, PTHLH, GLE1, COX15, IKBKG, LHX4, GNAO1, KCNQ2, LYST, ATP1A3, FGFR1, ROR2, PNPLA2, MPLKIP, LONP1, TBX5, GRHL3, GMPPA, WAC, GALC, SMCHD1, NAA15, PEX1, PEX16, ACAT1, EXPH5, LMBRD1, ASXL1, FOXRED1, EMC1, TYRP1, MYH8, BBS5, IGFBP7, CHRNG, DLL3, GJA1, EBF3, TH, ZMYND10, GTF2H5, PPA2, CHRNA4, PITX2, CHD2, DYNC2I1, WRAP53, CRB2, ACTB, LARS2, LMNA, CNTNAP1, CLN5, POLG, GATA4, BTD, LAMA1, NR5A1, IFT172, FBN1, ERCC8, AFF3, KIF7, PAH, ADAR, PNKP, CLN6, TMEM216, TSHR, PCCB, CLCN7, MTR, VLDLR, POLD1, AIRE, PALB2, NPHP4, PDCD10, AUH, ARFGEF2, HYDIN, CARS2, TNFRSF13B, TPP1, ANKRD26, FIG4, CNTNAP2, CWC27, PDE4D, AMPD2, PAFAH1B1, DSG1, CDC45, CSTB, COL13A1, XPA, PORCN, PEX19, TUBA1A, RIPK4, STRA6, CRYGC, MYT1L, WDR11, FLNA, FBXL4, LINS1, MYO5B, YWHAG, ARID1B, HECW2, SOX9, AP3B2, GJA8, TCF4, USB1, IFT122, MCOLN1, NSDHL, ORC4, MMP13, C12orf57, FOXE3, LIG4, LRP4, GRIN1, CHD4, PTEN, MDH2, PIGG, VPS13B, GABRG2, PDHX, MAB21L2, UNC80, DYNC2H1, RARS2, COX7B, PLOD2, MKKS, SCN11A, SLC25A38, SYNGAP1, WNT4, SKI, GRM1, RARB, FLAD1, RPGRIP1L, FOXE1, DCX, ODAD2, TMCO1, CTNND1, KRIT1, CREBBP, ASL, NT5C3A, GTPBP3, NEK1, TRPV4, ETFDH, ITPR1, ARID1A, SPARC, TFAP2A, TMEM70, PLCB4, GLIS3, RAB3GAP1, MYH3, CLN3, CEP83, GCDH, PYCR2, BLM, DNAAF11, NACC1, ITGA8, SET, IGHMBP2, SETD1A, ACTG1, PRSS12, POLR1D, SPAG1, STAT5B, BRIP1, DNAH5, EBP, COL9A1, MMACHC, NUP62, HMX1, ZBTB20, HPS1, PDHA1, NRAS, SUMF1, LFNG, SMARCA2, RAF1, TRAPPC11, TUBB4A, PPP1CB, SLC2A1, HPSE2, RPGRIP1, B3GALNT2, TRIO, PCBD1, CDK13, MED17, PPT1, LIPN, GABRA1, PRKD1, SLC39A13, CSTA, SHOC2, C2CD3, NSD1, SETBP1, SPG11, COL4A3, CAMTA1, TSEN54, SMARCAL1, ACVR1, SMC1A, DNAAF4, CA5A, ERCC6, GCH1, HAX1, CRYBB2, ALG1, EDNRB, THAP1, GRIK2, MANBA, SOX5, FANCA, WDR62, ACADS, MAP3K7, CIT, FANCM, HYAL1, COL9A2, ANKH, COL6A1, GUCY2C, VMA22, GNPTAB, CTSK, RAB23, ACADVL, LHX3, PDGFRB, IVD, NDUFB11, FBN2, TMEM260, KBTBD13, PAPSS2, SCN1B, DEAF1, ITGA3, ALX4, COL6A3, ALS2, PPP2R5D, EHMT1, SZT2, MYO5A, SHANK2, AP4S1, PGM3, SMC3, KMT2B, DNM1, MEGF8, FLVCR2, KCNB1, CYB5R3, COL1A1, CDH23, SPTLC2, COL4A1, GM2A, TUBB2A, NBN, ETFB, TAB2, WNT5A, EDN1, TKT, DECR1, ACP5

Column: 41467_2019_10016_MOESM5_ESM.xlsx-Supplementary_Data_File_2-Supplementary_Data_File_2_Summary_of_January_2018_Freeze_of_G2PCancer_dataset
Caption: Two G**2**  Supplementary Data 2
Genes (93): PTCH1, SLX4, MUTYH, ATM, HRAS, RUNX1, FANCI, GPC3, TMEM127, TSC1, SDHC, PMS2, CYLD, BRIP1, ERCC3, FANCA, BLM, CEBPA, RHBDF2, MLH1, BAP1, SBDS, CDK4, RAD51D, EXT2, DIS3L2, SUFU, CDKN1C, RET, DDB2, FANCC, TSC2, ERCC4, DICER1, EXT1, CEP57, PRF1, NF1, FANCG, VHL, MSH2, MEN1, MSH6, ERCC2, RECQL4, CDKN2A, FANCF, SDHA, APC, PHOX2B, XPC, XPA, CDH1, FANCM, STK11, NTHL1, PALB2, SMAD4, LZTR1, FANCE, TP53, NSD1, KIT, POLE, SDHD, CHEK2, ERCC5, WRN, FANCL, GREM1, RAD51C, NF2, MET, GATA2, BUB1B, PRKAR1A, SMARCB1, BMPR1A, FLCN, BRCA2, SDHB, MAX, FANCB, RB1, POLD1, FANCD2, NBN, EPCAM, FH, PTEN, SDHAF2, BRCA1, CDC73

Column: 41467_2019_10016_MOESM4_ESM.xlsx-Supplementary_Data_File_1-Supplementary_Data_File_1_Summary_of_January_2018_Freeze_of_G2PDD_dataset
Caption: Two G2P datasets: G2PDD and G2PCancer (Supplementary Data File **1**)  Supplementary Data 1
Genes (1740): CRB2, THRA, PTPRF, DNMT3B, BBS12, BRIP1, ERCC1, TRAPPC9, LAS1L, DLX5, PTH1R, TERT, GLMN, PEX26, NECTIN4, NCAPD2, PDSS2, HEXB, BMP2, FLAD1, GNPAT, CEP152, RUNX2, SCAPER, NRXN1, RRM2B, ACTA1, HADHA, HARS1, BRCA1, RSPH3, PEX6, TYRP1, NPHP4, HNRNPU, RBM28, UBE3A, TUBB4A, TRIP13, COG8, IFT43, NKX6-2, SLC2A10, KMT2D, ACOX1, NF1, NUP62, KIF5C, COX15, CAPN10, EOMES, CHST3, DEAF1, SLC24A1, SLC6A1, APTX, RPE65, RLIM, ADK, LARP7, PDE4D, VLDLR, TRIM32, HYDIN, HACE1, ACTG1, NEXMIF, DYNC2I1, GLUD1, CCDC39, SET, SCN1A, ITPR1, RSPRY1, PAPSS2, COX10, TRAPPC12, QDPR, SNRPB, SMAD3, CFAP410, LONP1, GABBR2, DRC2, TRAIP, MICU1, SH3PXD2B, MTOR, DNAAF11, CYC1, GRHL2, DNAAF5, SLC25A4, PLOD1, EXOSC3, LAMA1, EVC2, GMPPA, FBN2, CA5A, TRIP4, GRHL3, POMT2, DSE, IFIH1, GATA6, MID1, ZNF750, DSTYK, AMPD2, ALG9, UBR1, ADNP, NODAL, ACADS, COL25A1, SHH, SMCHD1, PRSS12, TPM2, CCNA2, DDHD1, HSD3B7, MGAT2, ACTL6B, SKIC2, VPS13B, BBS5, PDGFRB, FYCO1, CEP104, SZT2, PPP1CB, BCKDHA, TMPRSS6, GUSB, TUBA8, KCNJ10, TPP1, UBE2A, PEX3, TMEM260, GRIK2, ALDH7A1, ACAD9, SDHA, ASPA, SPRTN, CREBBP, ATP7A, SLC31A1, HIBCH, PIEZO1, RIN2, TRPV4, NDP, POMT1, NONO, DOLK, SLC25A20, AFF3, MDH2, TUSC3, MTF1, HOXD13, FTSJ1, EFNB1, CSTB, ZEB1, PKD1L1, THOC2, LINS1, STXBP1, EIF2AK3, ACP5, EPG5, PIEZO2, TUBB2B, TGDS, GABRB3, PDE6H, DNAAF3, SLC13A5, MSX2, PITX1, CSPP1, SH3BP2, TMEM216, SLC25A24, RANBP2, CPS1, PPA2, HSF4, ALDOB, SEC23B, TMTC3, KIDINS220, DDX59, EDNRA, DDX11, KCNMA1, PTS, COL11A1, RAB18, PRRX1, ABHD5, ALG3, CACNB4, RBM10, MCEE, TK2, ALG6, GSPT2, SLC24A4, SETD5, IL1RAPL1, PITX2, KCNE1, GABRA1, GNS, CDT1, SMC3, PLCB1, SCN4A, MESP2, NOTCH3, DDX3X, BBS4, DYNC1H1, RELN, SLC35A1, PRDM12, FREM1, ASPM, PRMT7, DYRK1A, PRDM6, GNAO1, GLI2, JAG1, ABCB7, SNIP1, DHODH, SLC39A8, ZBTB16, SALL4, ADAMTS18, FGF12, RAX, PREPL, TBX18, PRSS56, NOG, KLHL15, VRK1, DNMT3A, DIS3L2, TTC7A, PURA, KIT, KRAS, ZIC3, CERT1, MTHFR, SALL1, WDR19, PHC1, CHSY1, GRM1, ALG12, FRY, SPRED1, KITLG, EYA1, H1-4, MPDU1, NDUFA1, LIG4, RTTN, JAM3, CHUK, USP9X, ALDH3A2, TBC1D24, TIMM8A, YAP1, NDUFS1, DMPK, CUL4B, EMC1, FRMD7, TBCE, DRC1, MYO7A, KCNJ11, AUTS2, TMEM135, ALDH1A3, GRM6, TELO2, GLB1, MYH8, DVL1, TSHB, NFIX, TCTN2, NCAPH, ACVR2B, UMPS, SLC4A4, DCHS1, ERCC2, FKTN, TBXAS1, PPP2R5D, FLNB, FGF3, SOX17, AAAS, FTO, INPP4A, CLCNKB, CRYAA, SEC61A1, PHIP, LFNG, D2HGDH, SLC22A5, ROR2, SLC46A1, GTF2H5, ASS1, ALDH4A1, MECOM, LRPPRC, ITGA7, SLC2A2, TCTN3, TGFB1, PKHD1, TFRC, PAK3, ACTB, DENND5A, ZSWIM6, EDA, LRP4, HSD17B10, CARS2, XPNPEP3, KIF4A, IFITM5, NYX, RAC1, MYPN, CDC45, DMD, PLPBP, SIN3A, UTP4, ERCC3, COL11A2, AKT1, ODAD3, ABCD4, PEX1, ARL14EP, LRBA, ALDH5A1, CRX, FAR1, HSD17B4, GDF3, TLK2, SIX6, SNRPE, GLDN, CHST14, TFAP2A, PEX14, GNB5, AHDC1, EHMT1, ARHGEF9, GJA1, FRMPD4, AK2, NANS, ANKH, CTDP1, HNF4A, NALCN, KLF1, ZMPSTE24, ATP13A2, MCCC2, GON4L, DDHD2, SON, GJC2, FGFR2, PQBP1, DARS2, COA5, MMP21, SCO1, GJB3, KIF1A, MYH6, RPS19, MPV17, POLR1D, OSGEP, PLP1, NSMCE3, ARSB, LRP6, DNAJB13, SCRIB, ORC1, KCNC1, TAF13, LAMP2, JAGN1, CFL2, FRAS1, GNAI3, POC1A, CDC6, WDPCP, LHX3, IGFBP7, MRPS34, LYST, RPGRIP1L, TWIST2, PAH, RYR3, TRAPPC2, MEF2C, KRT74, SCN1B, MSL3, TBX20, DNAAF6, PEX2, COL4A4, HPGD, FOXL2, KCNQ2, ITCH, WNT7A, ERMARD, MPI, SPEG, TGIF1, MAP3K7, IARS2, RAB3GAP1, PIGW, GPAA1, MAF, PAX9, RTEL1, AP4E1, POT1, MFSD8, SAMHD1, CACNA1G, ABCC6, HTRA2, BBS9, SLC26A2, MMAB, PROP1, DIP2B, ARFGEF2, CCDC8, ALG8, PDHA1, CFAP298, POGZ, PHF21A, DYM, SLC19A3, ZNF711, COL4A3, GMPPB, ST14, AGXT, CHRNA1, ITGA8, STAT1, RAB3GAP2, TRMT1, AKT3, RAB23, MEOX1, NECTIN1, PPP1R15B, CLIC2, TNFRSF13B, NCAPD3, DCX, TACO1, DHDDS, ATP8A2, TM4SF20, AMER1, BRWD3, NRXN3, GLIS2, STRA6, PIGL, ODAD1, C2CD3, TBR1, TBX1, CRYAB, PYROXD1, ALX4, FOXC1, LHX4, KCNQ3, DLL4, CYB5R3, BPNT2, MAT1A, TCN2, ATP6V1B1, KIAA0586, LMBRD1, CLN3, PIGT, COG5, COG1, PGAP2, ALDH18A1, BRCA2, ARHGAP31, SOX10, CHM, IGHMBP2, QKI, FLNA, PIK3R1, CDK16, BHLHA9, AP4M1, NPR2, SLC52A3, MEGF10, ERBB3, TSPAN7, GPC6, NAA10, EIF2S3, CIT, PEX12, PGM1, RFT1, MTR, RNF168, DLL3, ZDHHC15, PCARE, PPT1, HMGCS2, SECISBP2, FANCF, FANCE, UBE2T, EMX2, KMT5B, CRIM1, HAX1, LMX1B, PUF60, WDR62, ACTA2, ASCC1, PIP5K1C, DLG4, BLM, PEPD, BCAP31, CASP2, PEX10, CYP1B1, BBS10, PIK3R2, PRMT9, RAB39B, KCNQ1, TRMT10C, SMS, PEX5, CPLANE1, VMA12, VSX2, AGL, NHP2, SYN1, FAM161A, CRPPA, OFD1, PLCB4, GRIN2B, SUMO1, TSHR, DDR2, CEP41, HESX1, DLG3, BBS2, ROGDI, HMGCL, DOCK6, RFX6, ALG1, SIL1, NRXN2, PIK3CA, NPC2, ASPH, PARN, TRIM37, NDUFS8, OTOGL, PEX11B, AP4S1, NPHP3, ACO2, LRAT, BCS1L, TBCD, TUBB, ALG11, HYLS1, KCNC3, PEX16, DYNC2H1, MAGT1, GCDH, KCNT1, ZMYND10, ESCO2, TMEM67, PGAP3, HCCS, FTCD, COL13A1, NEU1, BRAT1, SLC12A5, BCOR, EXPH5, NDUFV1, MKKS, WDR45B, MYH10, STAT2, UQCRB, RYR1, KCNB1, MAP2K1, NDST1, PTCH1, UGT1A1, ERCC4, SMARCA4, HMX1, COLEC11, SYNGAP1, ALS2, ZNF462, NPHS2, SLC16A2, PAX3, CLCN7, PTHLH, MECR, INPP5K, WT1, DOCK7, NUS1, GJB2, PAX2, WWOX, COG4, SLC25A38, ZNF599, CCNO, CA2, MRE11, ADSL, HIVEP2, TCTN1, CFAP418, POLR1A, YY1, TP63, TYR, SIK1, RAB11A, BANF1, PIGY, GLIS3, SDCCAG8, TSEN34, RPGRIP1, TKT, HOXA13, FZD6, SUFU, NFIA, RALGDS, GALT, KMT2A, SRCAP, FBXO25, FBP1, TUBA1A, NDUFS7, MYT1, NAGLU, CRYBB3, ADRA2B, GAA, PPP2R1A, SMO, MBOAT7, PTCHD1, CSNK1G1, SPTAN1, LRP5, LRIG2, KCNA2, LARGE1, PLA2G6, NPHS1, CPAMD8, SLC25A26, B3GALNT2, NRAS, TCF12, KCNQ5, RET, ARSL, ZC4H2, COASY, NAXE, EZH2, ASAH1, DAG1, KIF11, PIGV, ACAT1, UBTF, GRIA3, TBL1XR1, SKI, IL11RA, PRKAR1A, DGAT1, PDHX, PSAT1, CRYBA4, ORC6, KDM5B, PLCE1, DHRS3, ASXL1, CKAP2L, MED12, LIPT1, SPG11, TRAPPC11, COL18A1, SLC6A17, NIPBL, CDK10, TSEN15, ETFDH, PHOX2B, EMG1, ZFYVE26, PIGG, UQCRQ, CEP290, DRC4, TRPM1, FKRP, MMAA, SMOC2, IRF6, PGM3, HECW2, FBLN1, ANKRD11, COQ9, HLCS, SETD1A, ARX, PTEN, ZNF526, B3GALT6, GALE, XPC, ENPP1, ATM, CLN6, FMR1, BICD2, KCNK9, RAD50, RAB11B, CLPP, UBE3B, HPRT1, AMT, FKBP14, WNT10B, ARG1, SMARCA2, SBDS, SMOC1, STT3A, POLG, NFU1, CLCNKA, BCKDHB, NACC1, L2HGDH, DHCR7, ZBTB40, MTM1, GNA11, COL4A1, ACY1, BBS7, CBS, ZBTB18, PSAP, FGFR1, JAK3, ALX3, SYP, FANCD2, CNTNAP2, ARSA, TUFM, AFF4, WNT5A, TUBG1, RERE, LIAS, COL4A2, CTNNB1, ALDOA, MSX1, PDE10A, CAPRIN1, STAMBP, SEC24D, XPA, P4HB, MED17, IHH, CNKSR1, GHR, TTC19, LBR, FGF10, ENTPD1, SRPX2, SUMF1, NEK1, SLC35C1, CHRNB2, DNAJC12, IQSEC2, COL1A1, PALB2, ERCC6, TSC1, DCC, SRGAP3, PET100, FOXP2, DHCR24, BTD, MAGI2, ADGRG6, SIX1, PARP1, GCSH, MTMR14, EFTUD2, FN1, POMGNT2, AUH, DLD, SLC35D1, TRIO, SMAD4, RNASEH2A, WDR35, SACS, WNT4, GAD1, GPR179, NEK8, KLHL40, FREM2, GNB3, NOP10, FLVCR2, MAP3K1, IFT140, MOGS, DCDC2, DDB2, CYP2U1, GBA1, GATA2, SIX3, MFRP, SLC45A1, PIGQ, NR2F2, COL2A1, BGN, SCN2A, NKX2-1, KPNA7, CLDN19, FOXG1, ARID2, TREX1, ATP6AP2, ADGRG1, RSPO4, DDOST, FGF9, ZCCHC8, FRRS1L, SYNE1, DHX30, SOX11, MOCS2, ALG2, CLCN4, ABCC9, SHANK3, GNAQ, BBS1, ACVR1, BLOC1S6, SLC4A11, RMND1, DHTKD1, LEMD3, ST3GAL5, SCN3A, TRIT1, WRAP53, CLTC, AARS1, TBX5, HGSNAT, PLOD2, FAM20A, MYLK, GABRG2, FAM20C, SCN11A, RPS6KA3, EXT1, MCCC1, RBPJ, NADK2, UBR7, ROBO3, MAN1B1, SLC25A15, ECEL1, HUWE1, CA8, HINT1, TINF2, HOXA1, NSDHL, CDK13, NLRP5, FBXW4, ZIC1, POLD1, RUBCN, PYCR1, STIL, BPIFB6, NUBPL, ABL1, CASK, VMA22, H4C3, C12orf57, PCCB, RIPK4, GNAI1, GCH1, NPHP1, GORAB, DNAAF4, DHFR, FZD5, TH, UROC1, GATAD2B, DBT, STS, NDUFA9, TBX15, CIC, CHD4, VIPAS39, OXCT1, RABL6, GNB1, MAN2B1, CD96, ACAN, DVL3, CDKN1C, SNX3, VIP, DOCK8, TBC1D23, USP18, LGI1, POMP, WDR26, RNF135, KANSL1, SLC5A7, NEDD4L, GPC3, ELOVL4, COQ8A, LRIT3, CHD2, PACS2, IVD, CLN5, PDSS1, CDH1, POU1F1, GNAS, SPTLC2, GK, MBD5, FAH, LIPN, RGS7, CFC1, CHRDL1, SLC6A5, NAA15, MATN3, PHF6, CRYBA1, GLUL, ATP8B1, FH, HOXA11, AGPS, FANCA, IGSF1, CAV1, MYOC, LTBP2, POLR1C, NHS, NBN, EDN1, MTO1, SLC9A6, SLC4A1, PLOD3, TWIST1, DKC1, UPF3B, PCDH19, TBX4, MANBA, NDE1, ANTXR1, GPSM2, HSPD1, STAG1, TRIP12, CHD8, PITX3, KCNJ6, MAPRE2, TBCK, KCTD1, COL9A2, SLX4, TSHZ1, ELP2, ODAD4, KCTD7, HPSE2, TGFBR1, SCARF2, RARB, KIRREL3, PPP3CA, LAMC3, DNAAF19, LAMB1, GAMT, PIGO, FOXF1, TRPV3, CTC1, PEX13, TTC8, PRUNE1, BRPF1, CNOT3, GTF2E2, ODAPH, ARID1B, RXYLT1, THOC6, CHRNA4, NKX3-2, CD151, KDM1A, RTN4IP1, CRADD, ALPL, HPS1, CAMTA1, IGF1, TGFB3, BOLA3, NAGA, GMNN, SOX5, NT5C3A, CISD2, SGSH, CC2D2A, SRD5A3, RAI1, ZBTB20, CLN8, PNPLA2, TSEN2, KBTBD13, NBAS, KDM5C, MYH3, TDRD7, MLC1, SHOX, UVSSA, CSTA, MAP2K2, CPAP, CLP1, GNPTG, FAM111A, QRICH1, SMC1A, IL11, FOXN1, NTRK2, CLMP, IFT172, COQ2, HYCC1, CRYBB1, ARCN1, KIFBP, DLAT, ACADM, IARS1, SLC5A5, NLGN4X, SYT1, GJA8, TCOF1, DSPP, RIGI, FMN2, KDM5A, EDNRB, MMACHC, EIF4A3, ATAD3A, KAT6B, CTSA, UNC80, WDR45, AIPL1, IGBP1, SLC39A13, PSMD12, BSND, ETHE1, MCPH1, MPLKIP, HRAS, XYLT2, CRYBB2, ERLIN2, ERF, P3H1, HR, POLR3A, CUL7, FAT4, RAPSN, FHL1, LAMA2, KCNH5, TAT, NR1I3, SHANK1, INPP5E, SLC27A4, CYP24A1, BLTP1, CHRNA2, ASL, GUCY2C, ATR, FUCA1, TECPR2, MED13L, SCYL1, PDCD10, ITGA6, DPAGT1, SKIC3, SPAG1, TMEM237, ANKRD26, COL3A1, OBSL1, RAD51C, SLC2A1, GLDC, MASP1, OTULIN, PYGL, CTSD, ZEB2, TUBB3, CHRNG, COL6A1, AP1S2, KPTN, PCCA, H3-4, HADH, NMNAT1, SMARCAL1, MAPK10, RASA1, MOCS1, GALK1, TANGO2, VPS33B, BCL11A, IDS, OCRL, PHGDH, NSUN2, PIGN, CLPB, STIM1, PEX19, COL10A1, ACBD6, SNAP25, TGFBR2, EED, GRIN1, TAPT1, KLF8, RSPH1, PORCN, TAF1, GZF1, PYCR2, SMPD1, HDAC4, NKX2-5, PXDN, CRIPT, ASCC3, STX1B, COQ4, DSG1, SPECC1L, PECR, MRPS22, SHANK2, ZFPM2, FOLR1, ELN, ELAC2, ST3GAL3, ELMO2, ZIC2, TMEM114, ATIC, SCO2, COG7, PLAA, EBP, BUB1B, ARL6, MPDZ, CDH15, UBA5, MMUT, GPX4, SHROOM3, TOE1, CAMK2B, WNT3, PHF8, WDR11, SURF1, HOXC13, NR2F1, MAB21L2, CRYGC, TAC3, ARID1A, KMT2B, MAGEL2, NOTCH2, INPPL1, NSD1, EPB41L1, B9D1, SC5D, DPM3, SOS1, PSPH, KLHL7, CCDC88A, EXT2, AP4B1, SLC6A8, AASS, PCBD1, ARHGEF6, FBXL4, SEC23A, SOX3, ZMYM6, PTH, BMPER, XRCC4, FBN1, KAT6A, COMP, ABCB11, ABCD1, ACSL4, MMP14, ADA, IKBKG, OTUD6B, SIX5, PTPN14, MAMLD1, CHMP1A, TBX22, FGFR3, TTI2, SLC9A9, AIFM1, SMARCB1, EGR2, MAFB, CNTNAP1, CHD7, HEXA, SF3B4, HMGB3, ZMYND11, RETREG1, MFSD2A, TCF4, RNASET2, SDHAF1, FANCB, STAT5B, ACADVL, TEK, ASXL2, VANGL1, GALC, RIT1, SNAP29, CTSK, ASXL3, TCF20, CDK5RAP2, ERCC8, CTCF, UROS, CCBE1, GBA2, SLC1A2, LRPAP1, SLC6A9, IDUA, KDM6A, AGTR2, TMCO1, FLG, WDR81, FOXP1, SOX2, FLVCR1, LTBP3, AGK, MECP2, TUBGCP4, RBM8A, PRKD1, KANK1, SAMD9L, FANCC, LARS2, FANCI, MMADHC, CC2D1A, HCN1, ATRX, AIMP1, MMP13, POC1B, MTRR, COLEC10, CIB2, CRELD1, PLK4, LGI4, AP3B2, COA8, ZNF713, ALMS1, MORC2, PNPT1, DDC, TMEM165, SPR, GFM1, PAFAH1B1, HYAL1, EEF1A2, DPM1, CCNQ, ORC4, GTPBP3, USP27X, AKR1D1, PNPLA1, CAMK2A, KARS1, MED23, SETBP1, RPS23, FGD1, TSC2, CDH3, CACNA1A, TAF2, SATB2, CRB1, VAC14, GDF1, SLC35A2, GLI3, MYO5B, XYLT1, BMP4, PTPN11, PCYT1A, CDH23, CWC27, CNKSR2, SPARC, GLE1, LRP2, EVC, LDB3, TSEN54, PGK1, SOBP, GNA14, C1QBP, L1CAM, PPM1D, TUBB2A, TRPS1, SLC12A6, ATP1A3, SNX14, CRYGD, DNA2, FASN, MLYCD, MTRFR, NTRK1, MYCN, GM2A, MAOA, GDF6, SRY, BRAF, FOXRED1, FOXE1, PEX7, CCDC78, RNASEH2C, CEP57, PLCG2, NAGS, AGA, DNAH5, BMPR1B, SLC25A22, COX7B, SMAD2, BPTF, HOXB1, TAB2, CSNK2A1, KRIT1, PCGF2, ERCC5, TMEM126B, CEP135, FEZF1, NGLY1, COQ5, GRIN2A, ANO5, H4C2, ATOH7, PAX6, RNASEH2B, FOXP3, CUL3, SLC25A19, TFAP2B, EOGT, ALAD, RAD51, SMG9, IRX5, NOTCH1, ADAR, NLGN3, PRRT2, COL9A1, TBX3, GABRB2, MNX1, AHI1, CTNND1, SLC6A3, KIF22, POLR3B, CCDC22, DEPDC5, STAR, VDR, CDON, TUBGCP6, CACNA1H, COL9A3, GATA4, NDUFS4, FIG4, MITF, FANCM, AR, PACS1, PC, ALX1, B4GALT7, ASH1L, SOX9, PMS2, PIGA, AXIN1, ATP6V1B2, GNPTAB, IGF2, PNKP, GDF5, MYH9, STT3B, PTDSS1, TGFB2, NDUFA10, GATM, KDM6B, NR5A1, TRIP11, COX14, CTNS, PRPS1, OTX2, HCFC1, TLL1, CDKL5, PDE6G, LIPT2, SUCLG1, HPD, RAF1, PAX8, PTF1A, FOXC2, COL6A3, MCOLN1, DMP1, NEB, POMGNT1, HNRNPH2, FTL, AIRE, FOXE3, MGP, GJA3, ALG13, OPHN1, CRBN, GFER, IFT122, EBF3, AFG2A, ASCL1, IGF1R, NDUFAF2, PCNT, DNM1, RRAS, RECQL4, IFT80, BIN1, THAP1, FANCL, PLEC, EEF1B2, FANCG, CCDC88C, KIF2A, KIF7, YWHAG, ETFA, ARMC9, SLC17A5, SMARCE1, SLC33A1, WAC, ERCC6L2, RAD21, SCN8A, TACR3, HDAC8, GFAP, MYO5A, WDR73, HSPG2, CHAMP1, PLXND1, TXNL4A, CEP63, LMNA, RARS2, CCND2, GRIN2D, AFG3L2, NUP107, NPC1, TTN, DYNC2I2, SHOC2, OTC, TMEM70, FBXO11, DCAF17, PMM2, ETFB, GALNS, ITGA3, EP300, FLT4, MEGF8, USB1, GDI1, RNF113A, ABCB6, CEP83, HNF1B, KCNH1, AFF2, MC2R, ZFP57, CCDC40, COX6B1, NDUFB11, WNT1, CACNA1D, MYT1L, ODAD2, LEFTY2, ZDHHC9, PSMB8, MKS1, CACNA1C, CBL, BFSP2, DARS1

Column: 41467_2019_10016_MOESM7_ESM.xlsx-Supplementary_Data_File_4-Supplementary_Data_File_4_CancerG2P_dataset_CRC_vs_GS
Caption: in GS than CRC with 22/61 being exclusively reported in CRC (Supplementary Data File **4**)  Supplementary Data 4
Genes (56): PRKAR1A, MET, MSH2, TSC1, CEBPA, CDKN2A, CYLD, PTCH1, RAD51D, FLCN, PMS2, MLH1, SMAD4, RHBDF2, CDC73, EXT1, GATA2, BAP1, EXT2, RB1, TMEM127, LZTR1, SDHB, SLX4, PHOX2B, FANCD2, POLD1, BRCA2, NSD1, TP53, SMARCB1, RECQL4, BRIP1, DICER1, BMPR1A, RAD51C, BRCA1, RET, CDK4, CHEK2, KIT, MSH6, POLE, NF1, STK11, CDH1, MEN1, VHL, ATM, PALB2, TSC2, APC, NF2, CDKN1C, SUFU, SDHA
